Gene lists read by software from the paper's tables and supplementary files (Rummagene). Names were converted to human gene symbols, whatever the organism studied; row order is not kept.

Genes (6): VPS35, LARP1, TRIM21, MAP1LC3A, RUFY4, PRKAB2
Column: 12935_2021_Article_1970.nxml--Gene
Caption: further screened 6 genes from the above 11 ARGs with prognostic significance, namely, VPS35, TRIM**2**  The risk model of six autophagy-related encoding genes with prognostic value for breast cancer by multivariate Cox proportional hazards analysisVPS35TRIM21PRKAB2RUFY4MAP1LC3ALARP1

Paper: PMC8130280
